Paper: PMC12375895
Source: Rummagene, which extracts columns of genes from supplementary tables. Genes are given as human symbols even where the study used another organism, and not in the table's order.

Column: FEB2-599-2250-s001.xlsx-Suppl_table_1-Supplementary_table_1_list_of_autophagy-related_genes
Genes (44): PICALM, ATG2A, VAMP8, MAP1LC3A, ULK2, ATG9B, GABARAP, ATG16L2, RB1CC1, WIPI2, ATG4A, ATG14, PRKN, GABARAPL1, ULK1, ATG4D, SNAP29, DRAM1, WDR45, BECN1, ATG9A, SNX4, ATG12, GABARAPL2, ATG4C, ATG2B, NBR1, MAP1LC3C, ATG16L1, PINK1, SNX30, OPTN, MAP1LC3B, ATG3, ATG5, SQSTM1, MAP1LC3B2, ATG4B, ATG7, STX17, WIPI1, ATG13, ATG101, ATG10
